Paper: PMC7153842
Gene lists read by software from the paper's tables and supplementary files (Rummagene). Names were converted to human gene symbols, whatever the organism studied; row order is not kept.

Column: koni-09-01-1747731-s001.docx-0-Antibody
Caption: Supplemental Material
Genes (11): CD14 SELL ARG1 CD63 ELANE CD274 FUT4 CD4 CD69 PTPRC CD80
